Gene lists read by software from the paper's tables and supplementary files (Rummagene). Names were converted to human gene symbols, whatever the organism studied; row order is not kept.

Genes (18): TXNDC5, TNFRSF17, SGO1, GLDC, MYL6B, ABCB9, RMI2, CAV1, CYP2R1, SDC1, COL4A4, BHLHA15, TAS1R3, ISG15, SLC8A3, B3GAT2, GTSE1, MYO1D
Column: Table_5.xlsx-royalblue-Unnamed_19
Caption: Click here for additional data file

Paper: PMC8714803 (part 3 of 3)
